Paper: PMC5041900
Gene lists read by software from the paper's tables and supplementary files (Rummagene). Names were converted to human gene symbols, whatever the organism studied; row order is not kept.

Column: oncotarget-07-25241-s002.xlsx-candidate_somatic_mutations-Gene; oncotarget-07-25241-s002.xlsx-candidate_somatic_mutations-Gene_1
Caption: 3 details sequencing summary statistic. The somatic mutations and candidate drivers are listed in **Supplementary Table 4**
Genes (34): AKT1, ARID1A, ATM, BAP1, CA9, CD274, CRTC1, CRTC2, EGLN2, FGFR1, FGFR3, FLT1, FLT3, FLT3LG, FLT4, HIF1A, HIF1AN, KDM5C, KDR, KIT, MET, MLH1, MTOR, PBRM1, PDCD1, PDGFB, PDGFRA, PDGFRB, PTEN, SETD2, TSC2, VEGFA, VEGFB, VHL
